Paper: PMC11234670
Source: Rummagene, which extracts columns of genes from supplementary tables. Genes are given as human symbols even where the study used another organism, and not in the table's order.

Column: bpl-9-bpl230154.nxml-Table_1-Unnamed_0; bpl-9-bpl230154.nxml-Table_2-Unnamed_0; bpl-9-bpl230154-s001.xlsx-Cytokines_Early-stage_rats-Spearman_correlation_cytokines_in_intermediate_CA_of_early-stage_AD_rats; bpl-9-bpl230154-s001.xlsx-Cytokines_Later-stage_rats-Spearman_correlation_cytokines_in_intermediate_CA_of_later-stage_AD_rats
Genes (14): CCL2 CCL20 CCL5 IL10 IL13 IL17A IL18 IL2 IL4 IL5 IL6 IL7 TNF VEGFA
